Source: Rummagene, which extracts columns of genes from supplementary tables. Genes are given as human symbols even where the study used another organism, and not in the table's order.

Genes (9): AP2A2, POU3F2, PAX6, UBE2I, PPP1CB, YWHAE, IGF2R, SYT1, CAMK2D
Column: AJC-23-324.nxml--Top_10_degree_Nodes
Caption: pairs. The top 10 nodes with higher degrees and module nodes are presented in **Table 1**  The top 10 degree nodes and module nodes in protein-protein interaction networkSYT1AP2A2IGF2RFCHO2SYT2POU3F2

Genes (6): FCHO2, IGF2R, POU3F2, AP2A2, SYT1, SYT2
Column: AJC-23-324.nxml--Module_Nodes
Caption: pairs. The top 10 nodes with higher degrees and module nodes are presented in **Table 1**  The top 10 degree nodes and module nodes in protein-protein interaction networkSYT1AP2A2IGF2RFCHO2SYT2POU3F2

Paper: PMC7414246
